Gene lists read by software from the paper's tables and supplementary files (Rummagene). Names were converted to human gene symbols, whatever the organism studied; row order is not kept.

Genes (83): ACTA2, ACTB, ACTN1, ACTN4, ACVR1, AXIN1, BCAR1, CALD1, CCN2, CD151, CD47, CD82, CD8A, CDH1, COL5A2, CREB1, CRKL, CXCL8, CYFIP2, EGR1, ETS1, EZR, F11R, FERMT3, FOS, FOSB, FOSL1, GSK3B, HBEGF, HLA-A, HLA-B, HLA-F, HLA-G, IGFBP4, INSIG1, ITGA3, ITGA5, ITGB1, ITGB5, JAG1, JUN, KLK2, MAGED4, MAP2K1, MAP2K3, MAPK1, MAPK8IP3, MET, METTL9, MMP12, MPZL1, MSN, MYH10, NECTIN2, NES, PAK3, PIK3R2, PLAT, PLAUR, PPP1CB, PRKCA, PRKCB, PTEN, PTGS2, PVR, RPS6KA1, RPS6KA2, RPS6KA3, RRAS2, SNAI2, SRC, STAT1, TIMP1, TIMP2, TIMP3, TLN1, TNFRSF1A, VEGFA, VEGFB, VEGFC, WASF3, ZEB2, ZYX
Column: ukmss-50115.nxml--Gene
Caption: cytoskeleton remodelling (p-value 2e-7) and EMT (p-value 1.480e-3) were highly enriched. As shown in **Table 1**  Fold gene expression changes in melanocytes (V600E/control) presented in common gene ontology groupsFocal AdhesionJunJunBVEGFAVEGFCMAPK8IP3ITGA5GSK3BZYXACTN4ITGB5BCAR1MAP2K1MAPK1SRCITGA3CRKLTLN1ACTN1ITGB1PTENPIK3R2PRKCAVEGFBPRKCB1COL5A2PPP1CBRegulation of actin cytoskeleton/ cytoskeleton remodelingPLAUREZRPLATINSIG1RRAS2PAK3MSNACTBACTA2CYFIP2WASF3MYH10Adherens JunctionsPVRL2FERMT3METSNAI2CDH1METTL9Cell adhesion moleculesCD82CD8AF11RMPZL1HLA-FHLA-BPVRHLA-AHLA-GCD151MAGED4CD47ECM RemodellingIL8HBEGFIl6TIMP3IGFBP4KLK2TIMP1MMP12TIMP2Epithelial Mesenchymal TransitionPTGS2FOSBJUNRPS6KA1EGR1CTGFFOSL1FOSTNFRSF1AMAP2K3AXIN1RPS6KA2RPS6KA3NESACVR1CREB1STAT1ETS1CALD1JAG1ZEB2

Paper: PMC3788590
